Gene lists read by software from the paper's tables and supplementary files (Rummagene). Names were converted to human gene symbols, whatever the organism studied; row order is not kept.

Genes (6): IFIT1, KCTD7, MAD2L2, NCOA5, TERB2, WDR26
Column: 41467_2020_18973_MOESM6_ESM.xlsx-Figure_3b-Gene_name

Paper: PMC7561725
